Gene lists read by software from the paper's tables and supplementary files (Rummagene). Names were converted to human gene symbols, whatever the organism studied; row order is not kept.

Genes (703): MARK3, RPS4Y1, BNIP3L, ACKR3, GCHFR, OCIAD2, CALM1, FMO2, MT1X, RIOK3, ENAH, LMO7, ZFP36L1, KRT16, CD24, CLINT1, RPL18, ID1, CKMT1A, BAG1, S100A10, PLIN3, HOPX, S100A2, RGS1, STMN1, EHF, KRT14, PLPP2, GABARAPL2, PSME2, CCNL1, CCND1, MLF1, FXYD5, IL1RN, SERP1, SOX4, LRRC8A, CXADR, ATOSA, MIMS2, PPT1, SELENOP, RPLP2, SGK1, RRM2, IL1R2, SYNE2, PTGR1, SDHA, DHRS9, CDKN1A, UBL5, PSMC6, GHITM, FOXE1, PDIA4, BPGM, IQGAP1, DDIT3, KATNBL1, EPB41L1, RAC1, FKBP2, MED10, RPS4X, TFRC, EMC3, MYL12A, RPL6, AHNAK2, ZNF117, CSTB, PLA2R1, PTN, ANKRD37, TMPRSS11A, CAP1, HLA-DRB1, TMOD3, SLC25A5, SCEL, COX7C, TSC22D1, ECH1, IFIT3, BRD8, AREG, CTTN, TSC22D3, SLC25A6, IRF6, LNX1, STT3A, PNN, CRYBG1, NDFIP1, BEST1, PHLDA1, CALM2, UBL3, LRIF1, LUM, RNF145, ALDH1A1, HILPDA, HLA-E, IFI44, TIMP2, ATP5MC2, SPRR3, HMGN3, VIM, H2AJ, HCLS1, PGD, DTX3L, PABPC4, RCC1, TMPRSS11E, TMPRSS11B, ERO1A, H3-3B, IFIH1, HSPA5, AKR1C2, EPCAM, SELENOM, AKAP9, F3, PRSS27, HMGB1, DBI, KRT7, C1S, PRELID1, PDZK1IP1, PSMB4, SERPINB13, PTPN2, DHRS7, FOXQ1, SERF2, SKP1, HIF1A, RPS21, KRT4, RTN4, BID, CAVIN1, ZNF638, TPX2, UQCRC2, DEGS1, RACK1, COX20, CD177, CRCT1, MIF, IFI16, SLC3A2, TGM3, BRK1, KRTCAP3, SPINK7, SLURP1, RPS26, RAD21, PRKDC, CRISP3, SPARC, TENM2, NR4A1, MARCKS, GSN, NCCRP1, NIBAN2, DNMT1, ACTG1, MT1G, GLUD1, TMEM40, MARCHF7, KTN1, PSMD8, YWHAQ, CTNNA1, PHLDA2, UQCRQ, GCLM, SPRR1A, RANBP9, SERPINE2, COX4I1, PLAAT4, LPAR6, RPLP1, NCK1, ARL8B, FTL, ATP5PB, SLC2A1, CLPTM1L, S100A6, MRPL33, RPS28, COA3, TAX1BP3, ARL6IP1, CCL4, SEC61B, C6orf132, MYH10, STN1, SON, NAMPT, GAST, COXFA4L2, ECM1, TXNRD1, CTNNB1, DUSP5, IFITM2, PLAC8, IFIT1, ZFAND5, ASPH, SUMO3, TMPRSS11D, RPS15, NTRK2, CST3, B4GALT4, SERINC2, HSPD1, RPS2, TALDO1, ATP6V0E1, NDUFA2, PARP14, SAA1, STOML2, FOS, FTH1, TPM4, AIM2, IGFBP3, RPS13, SERPINB3, CYP4F11, S100A8, GLTP, IFI27, ERMP1, CXCL14, CLEC2B, CP, KRT6C, COXFA4L3, LYPD2, LAMA5, LYPD3, STAT1, THSD4, RPL18A, COL1A1, PITX1, RHCG, ARPC2, ADGRF1, CARHSP1, LY6K, PRNP, CDK5RAP2, EIF1, PSMD2, PCBP1, GRPEL2, ATP5MC1, TTC1, RPS16, ADIRF, SMIM22, KLK11, MT-ND1, EFNA1, ADD3, SNX9, MAL2, AKR1C1, SPRR2A, AGR2, NTS, RPL36, IL18, TPRG1, EPS8L1, HPGD, AKR1C3, RAB11FIP1, FBXO32, CDKN2A, PSMC2, SERPINB5, COA8, S100A4, ENO1, CSTA, FCHO2, HLA-A, TSPO, TNFSF10, RNF213, SDHD, TMSB4X, ATP5F1B, ATP5MJ, CSRP2, CLIC3, ADH1C, GSTM3, NANS, ANXA8, TIPARP, MT-ND4, TJP1, MGAT1, CYP2S1, PHYHD1, HINT1, RPL13A, BAG5, CBX3, TP53AIP1, PPP1CB, FKBP1A, MYO1B, TRIM2, HSPE1, STMP1, CLDN7, XAF1, MRPS21, DNAJB1, SOD1, TMSB10, SERPINE1, MXD1, HMGB2, MAP3K20, PKP1, H1-2, MGLL, SDF2L1, CLTA, CES2, TAX1BP1, KLF10, SQSTM1, ANO1, OAT, TMEM230, LPIN1, TGFBI, CDH13, MYO6, PPL, MTLN, SPDYC, RBMX, PRSS3, KRT13, RPS25, GUSB, MSLN, TUBA4A, EIF5, NDUFS5, KRT19, SAMD9, KLK10, PSMA3, PLSCR1, CRABP2, EIF6, S100A7, MAL, CRYAB, H1-4, HM13, HEBP2, UBE2L6, PAX9, PRDX6, OAS1, MACF1, P3H4, SPINK5, EIF2AK2, RPS27, APP, CCL20, RPS19, ANXA5, FGFBP1, TMEM258, DSC3, VDAC1, TNC, STOM, RPLP0, DLGAP5, PTTG1, BST2, NQO1, PPIE, MTDH, TRIP10, CCT5, NMU, MAP1B, PTHLH, SKA2, MZT1, SPINT1, ATAD2, JUN, SMC4, SASH1, CCNG2, HNRNPU, EMP1, PDIA6, MUC4, H2AC6, PPIB, IFNAR1, NPL, TTC9, SPCS2, PRDX2, ID3, ME1, PDCD6, AKR1B10, NFKBIZ, SBSN, MAF, IFI44L, RPN2, RPL27A, CRNN, CTNNAL1, CD74, ALCAM, CTSC, TPPP3, CENPE, BIK, SOX9, CLCA2, SERPINB6, HLTF, A2ML1, SLC7A11, DDX46, SERPINH1, RPS3A, ASPM, SDC4, TRIM29, REEP5, SPTBN1, C19orf33, HSPA4, LTBP1, ANP32E, ZBTB35, CCDC80, LCN2, DSG3, SERPINB1, SLC50A1, MUC1, ELOB, ADAR, CD9, SIVA1, S100A9, MACROH2A1, SEPTIN10, PAIP2, RPS15A, WARS1, IFI27L2, S100A12, HMGCS1, ZC3H15, KRT8, KRT10, C12orf57, PLEKHA1, NUCKS1, LY6E, TRIT1, CLCA4, PHACTR4, CCNB1, BTG1, PERP, NDUFB3, RPL5, BTG2, COMMD6, RPL21, DENND2C, CENPU, ZFYVE21, HSP90AA1, DAPL1, CDKN3, MKI67, RECQL, TOP2A, CD82, CD81, CAV2, SH3BGRL2, PFN2, CEACAM6, SMARCA5, CCND2, ADM, RPL4, RPS3, ATP6V1D, S100P, MAFB, LRP10, NPM1, MSN, BLCAP, IER2, AFDN, HNRNPA2B1, LAMC2, PCM1, CKB, PFDN1, PPDPF, TOR1AIP2, ITGA2, IER3, OCIAD1, PDCD6IP, MT-CO3, COL1A2, FLG, FLNA, ETFB, BRIX1, ARL4C, UCHL1, ACTB, ARLN, LY6D, RPSA, SPP1, TNS4, GAPDH, PPP1R15A, HLA-C, KYNU, DEFB1, PALLD, HNRNPAB, PARP9, KLF4, NUSAP1, BZW1, C1R, GSTO1, PDLIM1, CCDC152, LGALS1, CRIP2, AQP3, MYL12B, NICOL1, SMAD5, GLUL, KRT17, HSPH1, MUC21, TSPAN6, KGD4, RIF1, GPX3, ATF3, SLC38A5, HLA-DRA, IL36A, ISG15, CPNE3, SPRR2E, PDIA3, MT-ATP6, IGFBP2, HSPA1A, GPT2, IK, UPP1, MYDGF, RPS24, CIAO2B, TTC17, KRT78, HECTD1, EEF1A1, AIF1L, NUPR1, FDPS, CLU, CYSRT1, BTG3, TMEM45A, HLA-DPA1, HERPUD1, ATOX1, NFE2L2, TMED2, SYNGR2, ZNF185, MRPL36, RALA, LMAN1, DNAJA1, MYCL, ZBED11, CENPF, CNFN, MT-CO1, KLK5, DYNC1H1, EXOC3, SLC7A5, ATP5F1C, HLA-B, PDCD4, PSCA, COL3A1, CD99, FXR1, BLVRB, PPFIA1, ATP6V1F, NBDY, SLPI, CLDN1, FOSB, HSP90B1, DDX60, RPL37, CDH1, SPRR1B, ATP1B3, CES1, MX1, GNB4, OLA1, ATP1A1, BASP1, FRMD4B, CAST, SPRR2D, TSPAN1, NDUFS6, COL17A1, SERPINF1, RPL13, SCARB2, TUBB, ANXA1, CCNI, CKMT1B, XBP1, PRSS22, DIAPH2, TUBB6, HSPB8, TBCA, AFF4, MT-CYB, ZMAT2, CFLAR, MT2A, MPZL2, IGFBP5, NSA2, IFI6, IGFBP7, CALML5
Column: 13073_2024_1320_MOESM5_ESM.xlsx-cluster2_diffgenes-gene_id

Genes (908): RAB11A, COL3A1, PARP9, COX7B, RPL7A, U2SURP, RPS12, KLF6, AGR2, PSMB4, RAPH1, CES1, LTBP1, PPP1R15A, ID1, S100A12, PAK1, RPLP2, XRCC5, RPL18A, IFNGR1, VPS28, HSPA5, ARPC2, GIPC1, SPRR3, NME1, RPL7, COX7A2, RPS2, LGALS7B, DSP, TPRG1, PITX1, PDPN, ESCO2, GSTP1, LAPTM4B, HLA-DRB1, CRABP2, AKR1C2, RIT1, AKR1B10, NANS, SRSF5, HBP1, RPS5, CETN2, FADS2, PI3, ASPH, GSTM4, TOPBP1, ADI1, LRPPRC, NTS, RRM1, IFITM2, UBE2C, CKB, RNASET2, RPL22, SLC2A12, NQO1, CDKN2A, CYP4F3, MAP1B, LRRFIP1, EIF5B, TMEM14A, MUC1, EEF1B2, NDUFB6, NDUFC2, PRSS8, MBNL1, ISG15, CD82, CCDC190, G6PD, TMTC3, TPT1, DDIT4, S100A7, NDUFS4, NFIB, HIGD2A, ZDHHC2, CDK5RAP2, ATP6V1D, SERPINB1, TMEM60, AKR1C3, PTGR1, SPRR1B, KRT19, SRI, TRIP10, MAP2, IGFBP6, GLS, ATP2B1, B4GALT1, S100A14, SCAND1, TECR, CLIC1, IL18, PPIE, VPS4B, RRBP1, CCL4, PSMD14, KRT7, HSPD1, RBM48, LAMB3, DYNLL1, MUC21, SELENOM, ATOSA, ZFP36, HSBP1, ASS1, HMGA1, H3-3A, RPL36, CRYAB, PREPL, TMPRSS11B, LSM5, RNF141, ADAM17, PLAC8, SNRPG, TIMP2, MAP3K20, ANLN, FAU, ATXN7L3B, PPL, SLC12A8, RPAP3, PMEPA1, PRKDC, CALM2, HSPH1, TNIP1, KYNU, DDX1, SPTSSA, CD99, PRSS22, RANBP9, LGALS1, GUK1, RPL41, WASF2, UQCRQ, RPL8, ADIPOR1, EIF2AK2, EGFR, MT1E, C12orf57, ALCAM, CAST, ARF1, ZFAND5, RGS1, GFUS, MT-ND4, H1-0, CAV2, SH3BGRL, MARCKS, TDP2, TPD52L2, KRT6A, CTSV, CCT5, ATP6V1G1, GJB2, S100P, CRYBG1, DYNC1I2, CSTA, GSTM3, NSG1, MAL, REXO2, KLK5, NUSAP1, EIF2S2, SPINT2, BTG2, FCHO2, MIF, DNAJB4, SELENOW, SPRR2A, SMC2, SPINK5, IFIT3, ADAM23, IL1R2, FTL, DUSP5, EDF1, PAX9, SEC61G, CLDN8, NIT2, TPM3, PHTF2, GABRP, CCND2, SMAD5, COXFA4, ACTB, ARHGDIA, TGFBI, HLA-E, C19orf33, SLC9A9, SMC4, LNPK, PHACTR4, COBLL1, SGO2, RPS3A, KRT15, NUCB2, LY6D, KRT13, GPX4, BANF1, EHF, TKT, KLK11, CSTB, RPS4Y1, DKC1, MRPS21, ITCH, AKAP9, CTSD, PRDX1, MDH2, RPL39, H2AZ2, GCHFR, CA12, HMGN1, CYC1, CYBA, PTN, ALDH3A2, MICOS10, HES1, SFN, CALD1, TYMP, SH3BGRL2, YWHAG, LMO7, PRSS3, DMKN, CDC37, TTC9, PTPRZ1, KRT8, CRISP3, WDR43, CSRP2, STN1, MCM4, MGLL, UBL3, POLR2J, MYLK, SH3GLB1, STEAP1, IFI27, CLCA4, MT-CO1, LGALS7, RHCG, CEACAM6, CXCL1, CNN3, RAB9A, HOPX, RPLP0, LRIF1, MRE11, MYL6, ZSCAN31, PSAP, DHRS3, CLK1, SMOC2, SPINT1, DNAJB1, ZNF91, ETFB, COXFA4L3, SRSF7, CANX, SOD2, TCF4, ARL8B, CD59, MOB4, ATR, RHOD, PCLAF, H4C3, FECH, TNFSF10, MT-CO3, RPL9, ATRAID, NAMPT, A2ML1, HSPB8, NFE2L2, FOS, ANXA3, UCHL1, CD24, CD164, NMT1, SOX4, TCEAL4, TP63, TXNRD1, TOP2A, NIPSNAP2, LNX1, TBCB, TLE4, ELOB, CLIP4, LY6E, GPD2, CNN2, ADRM1, AKR1C1, CTNNB1, AFDN, ZNF117, SDC4, ACAT2, RPL18, ACTG1, TTC1, CLCA2, GM2A, ETS2, HEBP2, SERINC2, EPHX1, EIF4G3, BASP1, CLTB, CLIC3, SAT1, RPS9, ABCC1, ENAH, PAIP1, SERPINE1, LUM, HM13, ATRX, CDKN1A, DHCR24, C6orf132, IGF2BP3, SF3B1, NDUFA11, H1-2, ETFA, ACTN4, ODC1, ARF6, RBM8A, ATP6V0E1, MT-ND4L, IL36A, CALM1, ANXA1, GPX1, GBP6, MARCHF5, DIAPH2, CCL20, ATP5F1D, HAT1, SNX9, HDLBP, CTSC, POLR1D, GSN, BTF3, CLDN4, CCND1, STAG1, GJB6, RPS7, BSG, CLDN7, ZNF185, GCLM, SBSN, NCCRP1, EIF6, KLK10, UPP1, MYCL, RPL13A, DSG3, PFN2, COL17A1, SERPINB13, TMEM45A, GPNMB, SVIL, NTRK2, FBXO34, EDIL3, AQP3, SELENOI, ASNSD1, CLIC4, C1orf116, UQCRFS1, CEACAM5, TMPRSS11D, UBB, AHCY, TRIT1, GSAP, PUM3, ITGB1, NUCKS1, MXD1, S100A8, GNAS, PSMA2, GRPEL2, PHLDA2, CYSRT1, MT-CYB, GPRC5A, SEMA3C, EEF1D, CARHSP1, RAB4A, DYNLRB1, CEP20, SH3BGRL3, NDUFB3, WASHC3, GPI, BUD31, IER2, COX17, ZNF426, TSPAN7, TMSB10, IGFBP2, F3, CCT6A, S100A9, SPP1, TXN, COX7C, FMO2, RIOK3, ELF3, TMOD3, TSTD1, KDM5B, CBX3, CCNI, MYL12A, HSPB1, RBP1, TMSB4X, SFPQ, RPS19, WDR75, ANKRD49, SIVA1, PHLDA1, SQSTM1, STAG2, MT-ND2, EPS8, FXYD3, C1S, TGM3, ABLIM1, BBLN, RPS26, ITGB4, FXYD5, DUSP1, ALDH3A1, ABCA13, KLK13, RPL13, CD74, NDUFS5, H2AZ1, DIPK2A, HLA-A, KPNA1, LGALS3, ACTN1, ADGRF1, CYP20A1, SERPINB2, HSP90AA1, SYNGR2, FBXO32, IER3, ZFP36L2, UQCC5, FAM133B, TACSTD2, CAPNS1, HLA-DRA, TUBB, RPL21, ADIRF, SASH1, CLDN1, MT1G, ME1, MAGEA11, MRPL18, ANXA11, MGAT1, APOL1, GCLC, S100A10, C1QBP, CAV1, CXCL17, NIBAN2, CHORDC1, IVD, GPT2, CD55, CYP4F11, SPATS2L, LRPAP1, PPIA, RPSA, SKP1, EMP1, SYAP1, SLC7A11, SNX3, RPA3, CLTA, RPL3, TALDO1, MYL12B, VSNL1, LAMC2, BAZ1B, PSMD8, IRF1, CA2, PRDM1, PLP2, SLK, LARS1, HNRNPU, RPS14, ENSA, P4HB, CLU, NCOA7, TMEM116, HLA-B, MBOAT2, RAB18, PHPT1, SAMD12, SUCLG1, ERGIC3, MRPL33, EPS8L1, RNF145, DNTTIP2, ETHE1, RPL29, PGRMC1, SMIM30, MED10, PABPC1, MT2A, PRSS27, SPINK7, DBF4, ATP6V1A, UGDH, HLA-DPA1, IDH1, ABI2, IDH2, SELENOF, SERPINH1, OLA1, RPL27A, NDUFB1, MT-CO2, OLFM1, CALML3, DENND10, RAB25, EPHA2, DECR1, KRT18, LPAR6, RAC1, SLPI, NICOL1, CAPG, ARPC5L, RSRC1, EPS8L2, SDHA, OSER1, DNAJC15, SLURP1, HP1BP3, PPDPF, HPGD, CAP1, CST3, DSC3, SRRM1, UBE2V2, LMAN2, MT-ATP8, GPX3, WARS1, PLAUR, ADIPOR2, CCNG2, KRTCAP3, PTTG1IP, SACK1A, CRCT1, GGCT, ZC3H15, HPRT1, CXCL2, GNB2, RPL30, TUSC3, RBM3, SDR16C5, MGST1, RND3, LCN2, SNRPD2, UBE2D3, GLUL, ATP1B1, DMAC1, PFN1, HNRNPR, NUPR1, EMC3, CSKMT, SPARC, PTMA, ECM1, WNT5A, EHBP1, PBK, ARHGDIB, NDRG2, MRPL36, EIF4EBP1, ANP32E, NPM1, AKR1A1, PGD, S100A4, PLIN3, FIGNL1, PDZK1IP1, NFKBIA, JUNB, SUB1, SCD, GSTA1, RRM2, ID3, OSGIN1, NDUFA1, PRPF40A, LAMA3, UMPS, PLS1, H1-3, ACOT13, MRPL34, NDUFA12, SUMO1, AIF1L, NXPE3, SAA1, ORC2, UQCR10, RAB11FIP1, AURKAIP1, ACADM, STK24, RPL37, PRDX5, NDFIP2, COX5A, NHP2, HLA-C, DIS3, IL20RB, ZNF675, AHNAK2, MT-ND5, PSCA, MMADHC, FHL2, SEPTIN7, GTSF1, SDCBP2, RASSF9, PLAU, ERO1A, CBR1, EZR, FTH1, SLC2A1, MZT2A, BLVRB, NDUFB11, H2AC6, HNRNPA2B1, SPSB3, MT-ATP6, HLA-DPB1, GADD45GIP1, H2AJ, ZFYVE21, TSPAN6, ORMDL1, PRELID1, CD151, TMEM40, CAVIN1, TAX1BP1, UBC, COX5B, CLEC2B, TMPRSS11E, CXCL14, DGUOK, COA6, MEGF9, CIAO2A, ARL4A, SCEL, SOX2, RPL37A, CNFN, FDFT1, RPL14, ATP5MC3, TLE5, KRT78, CHCHD2, SULT2B1, IL1RN, COX20, BHLHE40, MUC4, MRPL41, RPL23A, CASP4, CREG1, SCN9A, TMED9, KRT6C, CRIPT, AKIRIN1, SELENOP, BRI3, SRSF11, HECW1, GSTO1, SLC40A1, SLC25A6, SPRR2D, TPM4, YOD1, ITPKC, GRN, PELI1, UQCRB, HTATIP2, ABCC5, GNG5, MIMS2, RPL26L1, MT-ND6, ADH7, CRNN, BOLA3, VIM, EFHD2, KRT4, MAP1LC3A, ZBED11, DSC2, TMED10, ANKRD37, RPL28, ABHD2, RPS23, TLK1, ITGAV, PIN4, GSR, GPX2, DHRS9, NDUFS6, ATP5MC1, CTNNAL1, SLC1A5, SPRR1A, MYO6, TM4SF1, HILPDA, PDLIM1, AREG, LYPD2, ARPC3, CSAG1, ITPRID2, TMBIM1, IGFBP5, RPL31, MYC, MAF, YBX3, IGFBP7, CIP2A, OPTN, COPB1, CTSB, HSPE1, TPM2, KLK7, KRT17, NAPRT, AP2B1, MZT2B, EIF3H, TUBB6, PDCD6, RPS18, BLCAP, CHCHD10, YARS1, CD63, AIM2, CEBPZ, DBI, HIPK2, KRIT1, HSBP1L1, ARLN, SSB, DYNLT1, SP3, AKR1B1, MAK16, ERV3-1, RPS3, APP, SPRR2E, COA1, AVPI1, EEF1A1, FKBP2, GABARAPL2, TNRC6B, PNRC1, TNFRSF12A, RACK1
Column: 13073_2024_1320_MOESM5_ESM.xlsx-cluster3_diffgenes-gene_id

Genes (793): AREG, KRT5, TMTC3, TP53AIP1, FOXP2, SEMA3C, RPS19, FKBP1A, CAV2, ZMYND8, PLAC1, NICOL1, COX7A2, TMEM14C, EZR, NCCRP1, RPL21, TRIP10, FLRT3, CACYBP, MZT2B, ENO1, BTF3L4, PSMB2, CBX3, NDUFB10, SYPL1, RPS27L, MAP4K1, ADIRF, NOP56, RNF168, UBL5, SLC39A6, EDF1, KLF4, EIF4G1, DIS3, SPRR2A, CRISP3, BST2, NIPBL, RECQL, PTGES3, PSMA3, TCF4, NTRK2, SCEL, OSER1, TPGS2, CCL3, FTH1, SDHAF3, EIF3K, LDHB, ODC1, HDLBP, SNAP23, ADH7, KMT2C, GALNT1, GADD45B, PPL, CTSV, PDCD5, GAPDH, SLC2A1, MIF, CXCL14, VPS36, COL12A1, GABARAPL2, LYPD2, DENND10, HLA-C, GJA1, MRPL57, PSMB1, FMO2, SBSN, HLA-E, PIBF1, COL17A1, COX6C, LAMC2, EEF1E1, NHERF1, PGK1, NFKBIA, FRMD6, UQCC3, IL36A, ELF3, RAB11FIP1, CCNI, TPM2, RPS15A, BNIP3, GPI, TMPRSS11D, GRPEL2, DRAP1, GPX4, NUCB2, LGALS7, S100A12, ABLIM1, PRSS27, DYNLL1, MTIF3, HSPA4, PDLIM4, PTGR1, BAG3, MYL6, SH3BGRL2, TXNRD1, LNX1, SLC38A2, SPINK5, ID3, WNT4, TMEM40, AGR2, CYRIB, SYAP1, PMAIP1, HPGD, RAD23A, CEBPD, LPIN1, COX6A1, LMO7, MSN, CYSRT1, APOL1, TXN, AQP3, ANKRD37, HSPB1, UFM1, NT5C2, ATP5MK, FKBP5, EIF4EBP1, CLPTM1L, PIM1, RIOK1, PPIE, TMEM147, PPIC, CENPW, OCIAD1, DSP, CEP57, SERPINB2, ADM, AHNAK, LGALS7B, NFIA, UBC, IGFBP2, MARCHF7, MYL12A, ITGB1, SQLE, MT-ND5, MAL, CLDN7, KIF5B, LAPTM4A, STIP1, SAA1, SULT2B1, ANXA1, PSMA4, KRT7, MAFB, MFN2, PSMB8, TMOD3, SPRR2D, MT1G, JUN, RPL41, STN1, GSDMC, TMEM109, ATP13A3, H1-4, GJB6, GNPNAT1, CCL4, STRBP, TRIM29, TTC9, PRDX5, MYL12B, ALG13, MICOS10, CNOT7, TRAF4, HLA-B, HMGB1, PHLDA1, HBA1, EEA1, RPL23A, BZW1, ATP5F1E, FAT2, FYTTD1, TMPRSS11A, UQCR11, UBA52, TAP1, ETFB, SDC1, S100A9, ALDH1A1, RPL13A, PLEC, SDC4, EFR3A, BUD23, HLA-DRB1, MUC21, CCNG2, VPS4B, TRMT112, HOPX, GSTM3, SMC4, CSTB, CHCHD10, HSPD1, SFN, TXNDC17, DHRS3, H1-0, KLK5, IFNGR1, EPS8L1, CD74, MZT1, PPDPF, NAP1L1, KRT8, PLS3, SERPINH1, ADIPOR2, ZNF146, JUP, TP63, HSPH1, CAPNS1, CLIC3, MTLN, B2M, CAPNS2, NDUFB1, SNRPG, S100A2, HLA-A, H1-3, NIBAN2, MRPL13, ANXA11, TALDO1, DNAJC21, ACTB, GBP6, SLC7A5, SERF2, SSR1, LIMCH1, HSPA4L, DMKN, TMEM50A, ITM2C, TGM3, IFITM3, COXFA4, AKR1C2, ANXA2, DHRS9, LUM, SUPT6H, UTP11, RANBP1, MRPL47, SLC16A7, H1-1, APP, GPR15LG, KRT14, LMO4, TOMM7, ATF4, NDUFB5, ADD3, HNRNPM, CDC42, CNFN, NTS, SPRR1A, POMP, CDK5RAP2, MAP1B, LGALS3, DNAJB6, IGFBP7, NDUFB11, PHPT1, IFIT1, RPL18A, NDUFB7, MYLK, IDI1, PTTG1, KRT6B, AKR1C3, TMED4, S100P, SCFD1, DSG2, PERP, SERPINB13, RPL36, SMIM30, DNAJA4, SBDS, KIZ, FTL, PPP1R15A, TCEAL4, KRT1, SDCBP2, PTPRF, LARP4, HNRNPA3, EHF, SUMO1, DDIT4, NSD3, ITGA6, CYP24A1, KYNU, CHURC1, CCND2, SERPINE2, S100A7, ATP2C1, ARK2N, NFE2L1, C19orf53, RPL35A, TIMM10, NR4A1, TMEM33, N4BP2L2, RANBP9, TMPRSS11E, ELOB, TUBB4B, LY6D, IFI6, NMB, BORA, TIMP1, ECM1, SNRPB, TPI1, NDUFC1, TMA7, CDH1, DUSP5, PSAP, TKT, TMEM179B, OPA1, MXD1, CLCA4, PRSS22, CALR, PSMB9, ITM2B, HIVEP1, FDPS, PSCA, CANX, FXYD5, AKR1C1, FKBP4, MDK, RPS21, PLAC8, PARP4, DAD1, MAF, TCP1, GCHFR, TFAP2A, PRSS3, CEACAM5, VAV3, TMEM97, C1orf116, TM4SF1, TES, SPINT2, KRT6A, UCHL1, CYP4F11, MAT2B, MGAT1, SLC7A11, MAGEA4, PLTP, MUC1, TRIT1, TSPAN6, ACTG1, TMEM258, PLIN2, SRD5A1, GNAI1, PCM1, HIKESHI, RPS4Y1, KLK10, EXOSC8, ZFAND5, GLUL, PSMC2, HSP90AB1, SPINT1, ALDH3A2, TBCB, HLA-DRA, DSG3, SYNE2, BROX, RAB11A, WARS1, VAMP8, MRPL36, CDC37, ZNF91, IFI27, EPB41L1, CLTA, COXFA4L3, TACSTD2, OAT, PSMD8, GTF3C6, CLDND1, DYNLT3, GLTP, PTMS, BUD31, RPS4X, NDUFB2, PGD, DNAJB1, SOX15, CENPX, NOTCH3, PFDN5, RAB6A, PTPRK, AIF1L, A2ML1, ARF3, CES1, IFT20, DNAJC15, OCIAD2, PSME1, PTPRZ1, NDUFB4, PABPC1, KATNBL1, ATOX1, TMEM230, ADGRF1, CALD1, CCT2, CENPF, SH3BGRL, KRT18, GABRP, NOL7, FAT1, LAMB3, RPS29, KLK13, TPT1, H2AC6, ATP2B4, GSN, MGST1, MAGEA11, GPRC5A, FDFT1, VSNL1, RPL36AL, NUMA1, TPD52L1, ARLN, PSENEN, RND3, NDRG2, CLDN4, SLC1A4, MSMO1, MAP4, IL1R2, KRT78, MRPL33, CD24, UPP1, DSC2, IL18, C12orf75, SLIRP, ATP5MG, FYB1, PTHLH, CEACAM6, HIF1A, HBA2, SAP18, EPS8, CROT, NDUFS6, PRKCSH, CAV1, TUBB, GSTA1, EMP1, GSTM4, NDUFA1, RPL7A, NAMPT, PITPNB, COL1A2, ZFP36, C6orf132, SNX6, SON, COX8A, UBE2L3, KRT15, MT-ND3, DNAJA1, PSMA2, LIMA1, MRPS33, PDCD10, CSRP2, ACTL6A, SRSF5, TRIM16, SGK1, PSMD2, IL1RAP, BLCAP, SDF2, SOX2, PBK, NDUFB9, PALMD, C19orf33, ATOSA, FOSB, DUT, C1S, S100A8, SMIM26, YBX1, ATP1B3, TIMP2, LCN2, ATP5ME, ASPH, PRDX6, CRCT1, TBL1XR1, HILPDA, RIOK3, RPL13, EMP2, ALDH2, SPINK7, NDUFA12, EGR1, CDKN2A, PAPOLA, CRNN, RHCG, MT2A, EAPP, KRT4, EIF4A2, ABI2, PPIA, UQCRQ, GADD45GIP1, CLEC2B, IL1RN, CDH3, COX6B1, FXYD3, DSG1, SPRR1B, TMEM205, CLIC2, SNX3, ATP1A1, HSPE1, EID1, SELENOP, BLTP2, HINT1, ERO1A, HSPB8, ARL4C, NDUFC2, CLCA2, ECH1, ATF3, GPX2, FAU, MAST4, MED10, PRSS8, AHCY, PAX9, GM2A, PTRHD1, ALDH7A1, BANF1, MBNL1, HMGB2, COXFA4L2, CCDC91, LTAP1, NEDD8, ATP2A2, AHSA1, CLEC7A, EPHB3, MAGOH, RPS3, TRIM2, AP2M1, PHF14, THAP12, ZFR, TTC3, PI3, SPRR3, EPCAM, PRP4K, ISCU, NIBAN1, MBOAT7, DEFB1, IER3, LSM14A, COX7C, DST, RGS1, S100A10, MRPL18, UACA, SNRPF, LPAR6, PET100, NDRG1, PHF20L1, TMEM45A, TMBIM6, ALDH3A1, RPS28, NFE2L2, MRPL52, RPL12, PSME2, FABP5, H4C3, EEF1B2, ASCC3, MGLL, PTN, PIK3R1, CYP4X1, PSMB3, SLC16A1, MIMS2, RPS16, H3-3A, CXCL1, CD44, RPL4, CD47, GTF3A, SERPINB3, SPRR2E, PTBP3, KLK7, RPL37, CRYAB, SEM1, S100A14, MTAP, NBL1, PABPC4, NDUFA13, KRT13, PLBD1, CCND1, MAP3K5, SET, AKR1B10, SACK1A, CEP15, MMP7, EPPK1, GPX3, POLR2G, KLF5, CENPP, SUB1, KRT16, BTG3, HMGA1, BTG1, H1-5, COX17, RBP1, ATP5PF, DSC3, PMEPA1, RPL3, NQO1, NDUFAB1, PSIP1, PEBP1, POLR2I, RPL27, CCT5, BBLN, IGFBP5, DUSP1, MT1E, SCN2A, ATP5MF, RPL26L1, KLK11, HSP90AA1, ATL3, GCLM, TMPRSS11B, PIR, TOP2A, DAZAP2, HES2, SLURP1, KRT19, CYCS, RPLP0, SLPI, WDR83OS, PPP1CB, SELENOF, FAABTP, CFLAR, RPL37A, RPS10, CYB5R1, NFIB, OST4, CSTA, SESN3, MRPL42, PFN2, SELENOW, NUDC, GJB2, SOD1
Column: 13073_2024_1320_MOESM5_ESM.xlsx-cluster4_diffgenes-gene_id

Genes (1299): TMED9, DSC3, EIF3A, PTPN13, BRI3, LGALS3, LGALS7B, ATP5IF1, RPL27A, RPN2, MRPL3, ZFAND1, SELENOP, SRSF10, RALGAPA2, RMI1, SRP14, NDUFA13, FOSB, SPC25, RIDA, CHI3L1, SNAP29, CANX, MAK16, CXCL17, HSP90B1, NOP56, ATP5F1C, CD46, NUCLEOLIN, TMEM147, AP2M1, RPS10, TMPRSS11A, ATP6V0E1, POLR2I, PGRMC2, CD63, RPL41, PPP4R1, PYGL, NSFL1C, IFNAR1, MPZL1, H1-4, NDUFB9, MME, LGALS3BP, PDPN, ARK2N, DYNC1H1, NOP10, GPNMB, MTLN, GPX2, NDUFA8, GSTA1, NASP, CHCHD10, CEP57, ATG3, NDUFA3, CCDC91, PTPN12, RAB11A, MARCHF5, PHPT1, DDIT3, FKBP3, MRPL16, KLK5, GADD45B, TMEM123, EXOSC10, POLR2H, GJA1, ATG14, CRISP3, S100A8, DEGS1, PCM1, RND3, SCARB1, CD109, PSMB9, FKBP5, MAP1LC3B, BAZ1B, SERPINB3, MDH2, HMGB1, SNAI2, PSMA2, CKB, EPHA2, DUSP5, UGDH, EIF3K, HMGN1, ORC3, EPN2, KRT13, RPS12, TCEAL4, DNTTIP2, CALD1, RPSA, LTBP1, CTNNAL1, MORC3, RPL10A, PDLIM4, SLC7A11, OPA1, PSMC2, MAFB, HILPDA, PTMA, CD24, PRSS3, PRSS8, ATF4, TGM3, ZNF706, SERF2, RHEB, TMEM70, LAMP2, RAB38, TMED10, MAF, MAFF, PTN, YWHAG, GRHL1, TMPRSS11E, RPS11, PNPLA8, HSBP1, ADRM1, JAG1, CDKN2A, TTC9, MIS18BP1, SPCS3, HLA-DRB1, PPDPF, AQP3, SLIRP, NBN, NIFK, DARS1, SCARB2, DHRS4, SEC63, PRELID3B, CALML5, MAPK6, GADD45A, RBM18, COX6B1, MDH1, KIAA1217, ACTB, VDAC2, SLPI, PSMA7, CD164, FBXO25, MRPL15, CEACAM6, CAMLG, IRF1, PHAX, CYSRT1, PRDX4, SCAF11, EIF5B, MYL12B, EBAG9, ARFGEF2, RBP1, TBCA, BNIP3L, CCL4, GART, PRR13, CSNK2A1, BSG, MT-CO3, PLAC8, PSMA3, ASPM, EAPP, BLOC1S1, UBAC1, RAD23B, NPW, SSBP1, MAP1LC3A, RARS1, RPS27L, PTPN1, MIEN1, ERP29, GAPDH, SNX6, EEF1D, NQO2, ATP5F1B, NUDT14, HSPB8, SPDL1, PSCA, GRPEL2, PDRG1, FZD6, BNIP3, CPE, KLF5, CPNE3, MGLL, APOL1, SNX9, MRPL1, ANAPC16, STC2, TOP1, CCNE2, RPS19, SPRR1A, NDUFAF6, SOD1, STMN1, SPRR2E, PFKP, EIF4A3, MGST3, PHLDA2, GNAS, CENPU, LY6E, IMMT, HJURP, YWHAQ, PGD, NRP2, STAT3, CCNG2, SUGCT, NRDC, GMNN, EIF2S2, CCNB1, JUND, PSMB7, CAP1, CLDND1, TNFAIP2, ITGB1BP1, CGAS, SPRR2A, TAF15, MT-ND1, GSS, LNX1, LRPPRC, ATP5F1E, NRN1, MMP7, EMC3, PLAT, CXCL2, NACA, NDUFS7, ECI2, MIF, HSPA9, HSBP1L1, KIF2C, UTP11, PSMB3, TAGLN2, PSMD11, PHLDA1, DDX60, KATNBL1, CNIH4, ELOB, APLP2, LMO7, BIRC5, PDLIM5, SPRR2D, PSMD14, NAA50, NTS, PSMD12, FAM111B, TENM2, NCCRP1, COPS3, UBL3, AIF1L, NOL7, AKR1C3, IL1R2, TCF4, KARS1, PIBF1, LYPD2, SPINT2, CHRAC1, NENF, RAB25, HLA-A, RAMP1, RMDN1, MOCS2, CBR3, RPL36, SUPT16H, PPIF, IFNGR1, CFLAR, VCL, NDRG2, DHRS9, SDCBP2, FABP5, LY6K, C12orf75, ERICH1, MX1, ALDH3A1, YES1, EXT1, MFSD2A, RPS14, CKAP2L, MT-ND4L, YWHAZ, PCBP1, TMSB4X, SEC62, HSP90AA1, ARL4C, DUSP1, TRIP6, DHCR24, BEST1, ASCC3, KRT6C, UFSP2, PTS, BLVRB, S100A11, ABHD5, MAPRE1, ENY2, CNFN, NUSAP1, MORF4L2, RPLP1, PAK2, BAZ2B, BMAL2, A2ML1, HMMR, ACLY, RPL13A, CTTN, ZCCHC9, ATP6V1C1, RPS2, CCDC25, RPL5, OLA1, CCDC43, USO1, KRTCAP3, GOLGA7, BTG1, PAX9, SSNA1, CRCT1, PRDX1, TRNT1, AGTRAP, ACP5, HMGA1, CEP57L1, DAZAP2, KLK10, RPS16, SIVA1, TRIM2, CTSC, USP1, PIM1, PBDC1, LGALS7, TMX1, CASK, CALCOCO2, KRT7, MT1G, FGFBP1, RPS27, COL17A1, TPX2, DHX36, RHCG, ITGB4, HNRNPK, CTSB, POLR2L, CDK5RAP2, PAICS, RPLP2, NDUFS6, VMP1, DDIT4, TUBA4A, DDX39A, KAT6A, ECT2, G3BP2, RPL10, SAA2, GPI, BUB3, SNX10, CXCL1, NPAT, SPINK5, NPTN, MGAT1, SCEL, CSE1L, UQCRC2, CPVL, MYO6, APEX1, PALLD, IFI27L1, CSKMT, KDM5B, ATOSA, CINP, PRPF6, FAIM, LAMTOR4, RPS15A, FUNDC1, PDIA6, RTF2, GDI2, TFDP2, ANXA11, POLE3, SDCCAG8, QSOX1, TTC3, EIF5, BUD31, SELENOW, BRK1, S100A7, CDCA8, ADH7, NTRK2, SET, ID2, PNN, B4GALT1, KRT17, SPINK7, CLDN1, UBE2C, MYDGF, CLIC3, BMS1, TFRC, MKI67, DDX6, HLA-DRA, LUM, SNX3, TAF9, ELF3, SERINC3, CES2, TOP2A, KLK13, GNB4, ENO1, HSPA1B, SCCPDH, P4HA1, LARP7, HDAC1, CMSS1, CLDN4, SELENOF, COPZ1, PTPRZ1, ANXA5, TSHZ2, RAP2B, NDUFV3, RPL26L1, DDX24, FTL, RALA, GALNT3, PRNP, GPX4, SPINT1, NAA38, SH3BGRL2, COX5A, CLSPN, STAU1, SDHB, CLCA2, TSPO, MYLK, MRPL41, CNOT1, CTSV, EIF3E, PPIB, RPS13, MRPL55, ELF1, HMGB2, HIF1A, CALM2, SULT2B1, ATP5ME, ATP5PF, SERPINB2, ATF3, TRIM16, ORMDL2, SNRPB2, RPS20, MICOS13, RAB11FIP1, RABEP1, NPNT, MCM7, OAZ1, RAD21, GABRP, SUMF1, CCND1, SMIM15, RAB14, UFM1, TUBB, LDHA, B2M, ACTN1, NIBAN2, CARHSP1, AK4, LAPTM4B, PPIE, UBXN4, RPS4Y1, ANLN, UBE2V2, CPQ, NFKBIA, ZNF22, CYSTM1, JUP, GTF2E2, SARAF, FXYD3, RTN3, ATP1A1, CSTB, ACTN4, SPP1, PDCD6IP, GCLM, CSGALNACT2, HES1, MRPL13, TLE5, PLEK2, IFITM3, GGH, POLK, RBIS, TUBG1, TATDN1, ATAD2, SBSN, AZIN1, LYRM2, RRBP1, UCP2, CD47, ARHGDIB, TENT5A, TUT7, CCNA2, ZFAND6, SUMF2, CAMTA1, EIF3H, ATP6V1G1, MRPL50, SAA1, RBX1, ANKRD37, ERGIC3, NIPSNAP2, PAM, KRT6B, ZDHHC12, BAG3, TALDO1, TM2D2, RHOB, LYPD3, TTC1, NPC2, MSN, COL1A2, RWDD1, FKBP4, CD59, MDK, GPX3, USP8, SIL1, CENPW, ADA, CA2, ALKBH7, TRIP10, IL36A, RPL9, HNRNPDL, NDRG1, CHMP2A, BST2, KRT4, GLUL, IFT25, CNBP, XRN2, ADGRF1, KIF2A, PTK2, JUNB, ZMYM1, PHLDB2, ZKSCAN1, CCNDBP1, HSPA5, PSMD2, CCND2, CYP4F11, CLCA4, ATP5MK, FMO2, MT-CYB, ANXA1, HINT1, PRDM1, CFL1, PIGP, UBE2T, PDZD11, MYO1B, RPS17, UPP1, COXFA4L2, DCTN6, SLC38A2, AGTPBP1, SEC61B, ABLIM1, IL20RB, CNOT7, IARS1, DEK, PCBP2, ACAT2, MGME1, DUT, TMEM97, IRF2BP2, MPC2, TMEM45A, RTRAF, RANBP9, NT5C2, HSPA8, ALDH1A1, SMARCA5, POLE4, TWF1, LCN2, KPNB1, SMC4, SEC31A, UQCRB, AP3S1, RNF114, CENPF, CSTA, IARS2, MBD4, EGLN3, ANKRD36B, HLA-E, IGFBP5, TAX1BP1, PLP2, HLA-DPA1, ARPC1A, CES1, UTP23, SLC7A8, IL1RAP, CBX1, CAPNS1, DENND10, ID3, OLFM1, CLEC2B, NAPRT, JMJD1C, NDUFB2, HLA-DPB1, ASS1, MIMS2, HERPUD1, SGCB, PHF3, SNRPB, MYL6, STN1, SUMO3, S100A9, PSMB1, HMGN2, DEFB1, RPL21, ETHE1, CRNN, RB1, MRGBP, BAG1, GNG12, EGFL7, PGK1, TM4SF1, CTSA, PRSS27, GIPC1, EIF4G2, TCEA3, NOP58, PTEN, HEXB, EIF2B3, DLGAP5, SEC13, SLC2A1, ERP44, GPT2, NUCKS1, MXD1, HSPE1, TSPAN6, RANBP1, CDH1, RBBP7, C9orf78, CCDC47, TMPRSS11D, GNL2, AFDN, TGFBI, UQCR10, COL3A1, TUSC3, SOD2, SOX2, SQLE, HOPX, ADIRF, ZBTB1, FAM133B, ABCE1, KRT19, TIMCC, AK6, RPS24, USP9X, RDH11, MRPL37, TXNL4A, USP48, TRUB2, MRFAP1, HSDL2, ACAT1, EPS8L2, ITPKC, GRSF1, NQO1, PAFAH1B1, MAD2L1, TMA7, SPTAN1, SLC16A1, SPRR3, FAF2, ZHX1, WDR1, EIF2S1, TIMMDC1, SASH1, TPM3, BUB1, IFI16, CBR1, DGCR6L, IER5, AP3M2, PTTG1IP, TCEA1, CHD8, FTH1, TMED1, NUPR1, NCOA4, PEBP1, H2AJ, LZIC, TOX4, IFI6, NDFIP2, H2AZ1, C1QTNF12, PPL, NUP54, EBNA1BP2, RPS27A, ZCRB1, VIRMA, MUC1, SPRR1B, SYNE2, LMO4, AURKAIP1, PCNA, PFDN5, CHMP5, RPL37, TBCB, PWP1, HNRNPF, TACSTD2, ATP5MC3, AKR1C2, TMPRSS11B, SMIM10L1, KYNU, S100A16, DCAF13, IST1, CAPN1, PPP1CB, POLR1D, IKBIP, GNG5, RPL8, PIK3R1, RPL28, STIP1, PARP1, RSRC2, AOPEP, CDC20, SLC7A5, TXNDC17, KRT5, SLK, PSENEN, MMP14, PHACTR4, MSH2, EXOC5, SPIDR, SMC1A, PDCD6, SPARC, CIAO2B, TUBA1C, RGS1, THBS2, CXCL8, AKAP9, NIT2, ATAD1, RBM17, ANXA2, RPS9, MT-ATP6, DAP3, RNF168, TSPAN14, SKA2, KRT78, FBXO32, MARCKS, AREG, RPL37A, GLTP, PABPC4, HSPA1A, DDX27, MUC4, CEACAM5, MRPL22, PHB1, CRIP2, PFN2, IL1RN, MRPL52, SDC1, RPL32, COXFA4L3, CHMP1B, RPL30, RHOV, GSN, DSG3, DDRGK1, COMT, SDAD1, NCOA3, RPL18, SMC2, RAN, HSPH1, CDKN3, MT2A, AGR2, UBL5, FLII, SACK1D, PFDN4, ERO1A, MUC21, PSMB2, MMP13, PARP4, BUD23, SH3GLB1, MRPS22, SCFD1, STK24, ABI1, KIZ, MAL, UBQLN1, STRN3, SNW1, MZT2B, AASDHPPT, RPL23A, TAF2, RPS4X, CTHRC1, DHRS4L2, PLOD1, TNFSF10, CWC15, PDLIM1, CALU, SEM1, ACTR10, RAB2A, ECPAS, RAD23A, CIBAR1, TTK, WWP1, SAP18, PSMB5, ATP5PO, CALM1, RPL13, ANP32E, SERPINE1, FARSB, ADK, PCCB, GALNT1, NDUFAF2, ECHS1, DENR, HPRT1, SNX4, THRAP3, TGS1, HDLBP, KPNA2, GON7, CDC27, SESN3, RPL4, SMC5, CRBN, YBX1, STRBP, ODC1, MICALL1, ZNF185, MTRFR, FERMT1, PPME1, S100P, RPL29, NDUFAB1, ERLIN2, KRT16, PPP2R5E, C1orf116, RBBP8, HP1BP3, TRIM29, SNRPD2, FDFT1, SKIC3, MED30, MYCL, GPAA1, ARPC5L, DFFA, P4HA2, DMKN, RMND5A, HSPB1, HSPA2, TIMM23, PTTG1, SAMD9, CD74, RPL26, EMC2, DNAJB4, SLURP1, PITX1, CAPNS2, FBXO5, TNFAIP3, ATP6V1H, PPA2, PSMG1, SELENOK, RBM39, GRN, PCYOX1, CSNK1A1, DDOST, SERPINB13, CEP70, RPN1, GTF2A2, DENND2C, MTHFD1, CTSH, KTN1, MCM4, FXR1, PLIN3, TMPO, SLC25A36, PARK7, PRDX2, SNX5, MNAT1, TPT1, CD81, SRI, KRT6A, MT-ND5, ECM1, CA9, ESCO2, SAT1, GLO1, HMGB3, PRXL2C, NR4A1, WSB1, NAA35, IL18, METAP2, H3-3A, UCHL1, CKAP2, TMOD3, CCL4L2, NAMPT, CPD, PSMC1, ACYP1, SEPTIN7, SPTSSA, CD320, G6PD, EIF1AX, NDUFS5, HPGD, PSAT1, PSMD8, THUMPD3, PSMB8, HLTF, EMP1, MT-ND3, DIS3, GSDMC, RNF141, PDIA4, S100A14, ATP5MF, ANXA8L1, RPS5, ALCAM, PMAIP1, HIGD2A, HNRNPA3, CKS2, SCAMP1, TXNDC9, NPM1, PAPOLA, TMEM40, GCHFR, DHX29, IFITM2, LAMA3, EPS8L1, SLC1A5, MRPS15, TOP1MT, TMBIM1, EIF4EBP1, GMPS, TRIM24, PFDN1, DICER1, EREG, CRYAB, DPM1, HBS1L, SERPINE2, AK2, BTG3, AIM2, HLA-B, CXADR, FAM111A, GPRC5A, AKIRIN1, SERPINB1, TXNRD1, MSH6, PRKDC, ISCA1, TSC22D1, GSTM4, DEPDC1, NUDCD2, COX4I1, CLDN7, DNAJC7, TP53AIP1, DNAJC15, ATP5MC2, PRSS22, AKR1B10, WDR72, PRMT2, PDCL3, RAB5IF, BLCAP, PA2G4, SCD, G3BP1, MT-ND4, C19orf33, GINM1, SERPINB4, VRK1, TPM4, PCNT, MTSS1, MLF1, FAM162A, GOLGA2, DNAJA1, DSC2, RASGEF1B, CNOT6L, ITGB1, NARS1, SERBP1, WASF2, CITED2, BRWD1, GHITM, MTDH, LMAN1, RPL38, ROMO1, MYL12A, PDP1, MZT1, KLK11, DNAJC8, PPFIA1, ZFP36, ERG28, AP2B1, SOX4, TXN, CHP1, MAPKAP1, UBE2D3, GLUD1, NBPF1, LMAN2, IFI27L2, ACIN1, RPS15, UBE2L3, TRIM28, AKR1C1, SUDS3, SRP54, ANP32B, ZFAND5, SLC6A15, LY6D, SEPTIN11, CLTA, C8orf33, EIF3F, DNMT1, TMEM141, S100A4, C6orf132, RNASET2, ZNF217, PCMT1, PSMD1, TAP1, GABARAPL2, DNAJB1, GNPDA1, PHACTR2, MYH10, PPP1R15A, ZC3H14, COBLL1, TOMM70, COX7B, GADD45GIP1, GET1, FDPS, YWHAE, TJP1, RIOK3, FBXO9, PBK, SYAP1, KRT8, TP63, CYC1, BEX3, RIOK1, TCF25, GSTM3
Column: 13073_2024_1320_MOESM5_ESM.xlsx-cluster5_diffgenes-gene_id

Paper: PMC10985969 (part 2 of 12)
